Paper: PMC12901997
Source: Rummagene, which extracts columns of genes from supplementary tables. Genes are given as human symbols even where the study used another organism, and not in the table's order.

Column: 41598_2026_Article_35565.nxml-Table_10-Unnamed_0; 41598_2026_Article_35565.nxml-Table_11-Unnamed_0; 41598_2026_Article_35565.nxml-Table_12-Unnamed_0; 41598_2026_Article_35565.nxml-Table_13-Unnamed_0
Genes (8): F5, F7, F9, F10, F3, F2, F8, ATP5PF
